Paper: PMC11647579
Gene lists read by software from the paper's tables and supplementary files (Rummagene). Names were converted to human gene symbols, whatever the organism studied; row order is not kept.

Column: v1.xml-Table_3-Study_Design
Genes (8): PARP1, GRIK1, IL6, NEFL, SNCA, KCNH2, COMT, DRD2

Column: v1.xml-Table_3-Gene
Genes (8): DRD2, GRIN2A, SNCA, BMX, HTR1A, SLC17A7, ASIC3, COMT
